Paper: PMC1994794
Gene lists read by software from the paper's tables and supplementary files (Rummagene). Names were converted to human gene symbols, whatever the organism studied; row order is not kept.

Column: yjbm_79_3-4_105.nxml--Gene_s
Caption: Familial cancer syndromes and cancer predisposition genes [8-9]RBp53, CHK2 [68]PTCHAPCMSH2, 6, MLH1, PMS1, 2NF1NF2BRCA1/2VHLMETp16MEN1RETPTENTSCI/2BLMATMNBS1XPB, XPD, XPARECQL4WRNFANCD2, FANCA, FANCB, C, FANCE, F, FANCG, L
Genes (14): BLM MEN1 RB1 MET ATM WRN RECQL4 NF1 APC PTCH1 RET PTEN VHL NF2
